Paper: PMC5977738
Gene lists read by software from the paper's tables and supplementary files (Rummagene). Names were converted to human gene symbols, whatever the organism studied; row order is not kept.

Column: 13075_2018_1603_MOESM1_ESM.xlsx-Tabelle1-Gene_Symbol
Caption: Using a p value <0.0**1**  Table S1. List of regulated genes with fold change (FC) > 2 in patients with active disease (ad) versus inactive disease (id) showing signal intensity in both disease states, gene symbol and description. (XLSX 60 kb)
Genes (309): CDKAL1 ALOX5 RASGRP1 ARID5B STEAP4 CILK1 PADI4 RPRD2 NAIP CCR7 GIMAP1-GIMAP5 SF3B3 ATIC PEBP1 SHOC1 RRN3 ICAM2 MCM8 PYGL MCTP2 CD27 ARHGAP26 ADAM9 CAMK4 TLR5 FAM43A IL10RB RAB27A CD96 TFB1M NMT2 ATP10A TTC3 S100A8 FAR1 BBS2 IMPDH1 HLA-DRB1 SIRPG UBR1 SIRPD SPOCK2 GK TOX GLT1D1 ALMS1 CLEC2D NBEAL2 CBLL1 KIF2A MGAM TLE5 ZNF891 CRYGS PTPRS HK3 ARHGEF9 VNN1 RCAN3 FAM20A ENTPD1 CCDC66 PLAAT4 PDPR ZNF880 GK3 PEPD PPP1R16B TCF7 ZNF337 CDR2 AGTPBP1 ECH1 DOCK9 USP28 SIGLEC9 HIPK3 CCDC88C DDX24 IL1R1 DENND3 NUP188 CMTM1 ITFG2 ENOSF1 CLSTN1 DSC2 SORL1 H3C13 RASGRP4 GPRIN3 ZNF585A FOSL2 PPM1K GCA CR1L MPZL3 DNAAF11 CHD9 CD2 ATP8B2 DENND11 CD177 SLFN12L MRTFB PITPNC1 BMS1 AGTRAP NSUN6 MTERF4 CD3E ALPL RNF125 SLC22A15 MTARC1 OLFM2 FCGR2A TARP BASP1 RNF149 SMAD3 PRKCH CHMP7 GPR141 GASK1B GAS7 LSG1 PLXNC1 EZR CEP290 KIF1B CD40LG MS4A6A PROK2 GRAP2 JMY BTN3A2 NQO2 FNDC3B GPATCH8 JAK3 KIAA0825 ITPKB LCK KLRC4-KLRK1 SLC11A1 CR1 DENND2D CBLB CD3D PDCD4 HCAR3 FBXO31 ELK4 LILRB3 CD58 SIDT1 ACP3 BCL6 CD74 STK3 HRH2 IKZF2 TLR1 ST3GAL4 CNST CCDC6 IFNGR2 INVS HYCC2 CNEP1R1 FYN RFXAP STK39 HNRNPA1L2 WDFY3 ITGB7 AAK1 CEACAM3 EEIG1 PRKX TXK HSP90AB1 JADE2 NAMPT SLFN5 DYSF ANXA3 CLYBL CREB5 ANXA6 USP32 ADGRG3 SYTL2 LIMK2 NFATC3 WBP11 DDHD1 RNF24 ZBTB7B SKAP1 RFX2 LRRC37A2 NCF4 ITGA2B ATMIN CMTM2 ECE1 ORM2 PHF21A ACSL1 SLC25A37 KAT6B NOP56 H4C3 CCND2 ZNF600 PFKFB3 PTPRJ NIBAN1 IL3RA HLA-DRB3 IRAK3 CD63 MAPK14 ZNF506 GATA3 TECPR2 KREMEN1 MAP3K20 DHRS3 CD3G ORM1 RPA1 PGS1 TDRD9 MAPRE2 HLA-DRB4 CD5 ZKSCAN8 PPP4R1 CYSLTR2 ADM MAML2 NLRC4 DOCK10 PRKCQ MCEMP1 SBNO2 ANKRD36C CUX1 PLB1 ITGAM STX3 TET2 MGA ITK CKLF SLC2A14 PTPN4 EXOC2 NABP1 GPHRB USP11 LAX1 TESPA1 ADGRE2 CUL1 WDR7 MTR CAMK2D AK5 SLC2A3 SBK1 TNIK S1PR1 PADI2 FGR ZAP70 CPEB4 SRPK1 ARL4C FAM117B MSH2 KLRG1 NFKBIZ ZNF562 RASA3 MFNG SLC22A4 ZNF91 SEC31A TULP3 AGO4 ESYT1 NFE2 ARHGAP24 ZNF792 HP PCNX1 CD6 HCK IL7R TMEM88 OMG SENP1 TGFA YME1L1 CSF3R
